Paper: PMC12000621 (part 2 of 2)
Source: Rummagene, which extracts columns of genes from supplementary tables. Genes are given as human symbols even where the study used another organism, and not in the table's order.

Column: 41698_2025_890_MOESM4_ESM.xlsx-Supplementary_Data_4-Unnamed_16
Genes (247): RNF39 TSPY2 GDF3 IL2RG TYR KRT13 SCGB3A2 ESPN CLDN6 UGT2B15 F2 PRSS8 KRT86 CAPN13 ALB PLA2G3 TMC4 AP1M2 PRDM7 BSND CYP24A1 DQX1 ART4 ARHGEF19 CD1A POU5F1 PRSS21 SFN SERPINB2 CD1B SSX2 TNNI3 CREB3L3 BLK IRX4 AMHR2 FGA NMRK2 TM4SF5 SERPINA6 PTPRU SPANXC SLC27A5 ABCG5 SACK1B SERPINA11 MPZL3 KLK8 PROC KRT6A POTEH PRODH2 GATA2 PTK6 S100A14 LARGE2 FUT5 C4BPB SLC12A3 CPNE7 RHEBL1 IRF4 PKMYT1 MYEOV MAGEA4 TRIM15 MRGPRX3 ORM2 SERPINB3 TMPRSS4 L1TD1 PRDM9 MAGEA12 SERPINA7 C8B RAB25 BIK ISX CD8B RHAG UNC93A APOC3 CDH16 SH2D3A GATA1 TJP3 GYPB HYAL1 FABP1 ACSM2B GCNT3 TRPM1 HGFAC VIL1 NRG4 MYPN ZNF280A RDH13 ESRP1 SERPINB5 LTB4R TBX10 CYP2F1 F10 PASD1 CRIPTO MUC16 PRSS1 PKLR MSMB CLDN4 APOA5 SMPDL3B HSH2D FCMR AFP RHOV TEX19 KRT16 NAT8 OR51I1 SLC13A5 SERPINF2 C8A PGC FGFR4 CAMSAP3 SULT2A1 A1CF PRAP1 IL37 KLK11 LLGL2 CSAG1 PKN3 MYL7 ZG16 CHRM4 KLF1 KDF1 VRTN HPN LIN28A LCN15 AGR2 ANO9 SYNE4 FGG OR51B5 ESRP2 FAM178B APOF APOA2 ADH4 KRT7 AHSG SACK1A UGT2B11 IL23R HBE1 CPN1 GPX2 BAIAP2L1 ABCC2 ASGR2 SERPINB4 CALML5 KRT15 MYH2 CARD11 SMAD6 CEACAM1 MISP FGB LDLRAD1 PRSS2 KLK1 MS4A1 GPR157 SLC17A2 TNFSF9 SPDEF ACTL8 SLC6A14 PRR15L ATAD3C CEACAM5 CD1E PRSS3 EPS8L1 NOTUM PSG6 SERPINA4 NLRP7 ISM2 ITIH3 XKR3 CYP1A1 ROMO1 TUBAL3 EXOC3L4 SOAT2 ICAM3 KRT33A MAGEA8 NUP210L CTSG LCK MAGEA1 MAGEA10 DERL3 RHOXF2B FBXL8 MYO1A MLANA TERT MS4A3 TNFRSF18 CALML3 C10orf95 FTCD KLK12 ACSM3 KRT6C ANXA9 CYP2S1 PIAS4 SPRR1B SELENOW FBXL19 FAM9B LAD1 GRB7 HEMGN TEX36 PCSK9 GATA3 RHD NR0B2 CTCFL IGF2BP1 SLC39A5 CCL16 FGF19 ICAM4 SLC44A4 PRAMEF8

Column: 41698_2025_890_MOESM4_ESM.xlsx-Supplementary_Data_4-Unnamed_20
Genes (456): MATCAP2 SLC1A3 PRR5L SPEF1 ABCA5 CNGA3 TMIE NOX3 MYOM2 MEOX2 EYA2 SKIDA1 ATP1B2 PLEKHG1 HYKK RORB NMNAT3 CCDC121 MAOB HOGA1 LCA5L SNN PI16 C8orf34 C1QTNF5 EZR MAP3K19 MOK RIPOR2 DCDC1 LMO3 CFAP206 BCAR3 SPAG8 SH3BGR CFAP43 HYDIN C6orf118 SAXO4 IQUB CDO1 FXYD1 ADCY2 MYO5C GYG2 CCDC184 EGFR GSX2 TPPP3 FANK1 RFTN2 DRC1 MNS1 ADCYAP1R1 NEB ENHO ENKUR TGFB2 GSTM3 PURG SPACA9 RSPH14 HSD17B14 TGM5 ENTREP1 CAMK2G FSIP1 ARHGEF26 DRC3 RSPH4A EVA1C IFIH1 LIFR GJA1 RIDA ZMYND12 SAMD9L SUMF2 IZUMO4 MLF1 DCDC2 BAIAP3 NR3C2 AIFM3 ANGPTL1 ARAP2 MYCBPAP TMEM67 EFCAB6 CFAP126 ZC2HC1C WDR38 PPP1R1B MX1 HERC5 NPAS3 SPATA17 ECHDC2 ADHFE1 LGR6 ABCD2 DMGDH RGN DNAI2 SPAG17 DAGLA FAM107A PSAT1 CA4 SYTL4 SLC6A1 SLC1A2 KIF9 MPL ZBBX GAS2L2 TMEM231 ANK2 C2orf15 MAEL GBA3 SLC24A4 LGI4 GMPR PGAM2 SLC39A12 S1PR1 MEGF10 DYDC2 DNAH9 ENTPD2 EFHC1 HSD17B6 CAPSL RSPH10B DRC9 RAET1G SLC22A15 RIC3 LGI1 PAQR8 TMTC2 RSPH1 PAX6 PACRG DDIT4L BBOX1 SPAG16 TAS1R1 CFAP161 EFCC1 GKAP1 ITGB4 SNTA1 CTNNA2 RFX2 BBOF1 PON2 DHX58 CFAP61 GSTM5 CFAP69 F3 TSNAXIP1 MASP1 STOX1 IQCH TXLNB LHFPL1 SNX31 KATNAL2 ROPN1L RAVER2 PRMT8 TEKT2 ECM2 FAM81B FREM1 ITPKB DIPK1C DNAAF4 MTTP BCO1 FAM181A NME5 EFHC2 KLHDC8A PNMT CYP4V2 WDR49 PPIL6 ARHGEF6 DBX2 SPMIP6 MYRIP NDRG2 CCDC190 IFT70A SLCO1C1 RAB36 CFAP52 LIAT1 CCDC40 PHKG1 SCUBE2 IL17D SNCAIP NDRG4 CLEC9A ZMAT1 MSTN PAMR1 CCDC89 NTRK2 LRRC46 ADD3 AQP6 BBS1 DRC10 NAT2 ETNPPL CFAP45 EXPH5 VWA3A ARSF SLC60A1 RSAD2 TEKT1 CACHD1 ELL3 ABLIM2 EPCIP ATP1A2 NRG3 CFAP54 CFAP100 CFAP47 BCKDHB NADK2 CROT SLC18B1 SSPN CADPS2 TSGA10 ENTPD3 AK1 SLC44A3 IFI44L EPHX2 RANBP3L BCO2 FMO4 ARMC2 LRP2BP AQP1 PNPLA4 ZNF214 KAT2B FGF1 NR2E1 NUDT12 TTC12 CSRP1 AGBL2 CLIC5 HERC6 SCGB1D2 P2RY1 MDH1B KITLG KCNN3 THBS4 USP2 DNAAF1 ALDH1L1 LYLDT1 FAM167A OLFM4 FMN2 SLC14A1 FAM135B PPP1R36 CCDC146 BMAL1 MAOA ABCC9 HVCN1 TMEM150C SLC15A2 CIMIP6 AR ZSCAN31 GDPD2 NEK11 CABCOCO1 ZNF521 PLSCR4 IL20RA GLI2 CCDC81 ZNF396 SPATA4 STK33 SERPINI2 DDO KBTBD12 GRIK1 NPNT DRC7 LRRC34 MAK MORN5 CCDC110 SLC22A5 TMEM74 KCNN2 DRC12 RASGRP2 OTOS GRAMD2B ATP13A4 SLC16A4 KIAA0319 PYGM ERICH3 PBXIP1 CFAP70 CMYA5 PIH1D2 VSX1 RFX4 FBXO15 ACKR4 INSL5 KNDC1 SAXO6 SLC47A2 LYPD6 GALNT3 FOXJ1 SLC4A4 AHCYL1 CYBRD1 CST3 CDS1 NELL2 ABAT DNALI1 PEBP4 DNAH7 AKAP19 CFAP96 S100A13 KLHDC9 MAP1LC3C TMEM47 JAM2 CIMAP3 CA5B MFAP3L CASQ1 GRAMD1C INTU SLC25A18 WASF3 TTC21A AMER2 PLPPR4 PCYT1B RGMA S100A2 ZIC2 CAPS2 TRIL IQCK RIBC1 CFAP184 BOC HESX1 CTSO HEPACAM ZMYND10 SIDT1 CFAP53 ACSL6 MEIG1 RGS9 CKMT2 ANKRD45 AK8 GLIPR1L2 DYNLRB2 GATM DDX60 TPRG1 TMT1A TIGD4 AQP4 ACOT6 JHY NEBL TEKT3 LRRC3B TMEM17 AKAP14 SPAG1 BDH2 TTC29 FAM81A PPP1R1C LRRC43 PIERCE1 MYBPC1 ITGB8 RTBDN IL17RB LRRC75A GRM1 DDR1 KCNJ16 ACMSD DLEC1 GSG1L SCGB1D1 CASQ2 DRC2 HDC CEP19 PSD2 PHGDH GPR75 EDNRB PLA2G5 EMX2 BMPR1B NTSR2 AGR3 SLC7A11 GPR88 SLC27A6 CRB2 LIX1 MORN3 COQ10A MAPK10 ITGA6 CDKL2 C20orf96 DTNA PPARGC1A MAP6 UBQLNL PHYHD1 CAB39L SAXO2 SPA17

Column: 41698_2025_890_MOESM4_ESM.xlsx-Supplementary_Data_4-Unnamed_24
Genes (472): LYVE1 SLC7A8 IL1RN CSTA NFKBIZ PCED1B SLC16A10 TDO2 C2CD2 NNMT CREG1 CXCL12 DRAM1 JUNB CNN1 ADAM12 CLCF1 GPR84 C1RL SAMSN1 MARCO CA12 TNFSF4 ANXA4 COL14A1 FN1 CCR7 MMP7 S100A11 CAVIN3 MAN1A1 ITGA4 RETN IL13RA1 CARD9 GIMAP8 AREG IFI30 AIF1 LGALS8 COL8A2 COPZ2 DEF6 ABCA1 IL7R ABCC3 MVP LAYN P2RY6 SOCS3 PYCARD COL13A1 RHBDF2 TBC1D8 TRIM38 ANXA2 UGCG TIMD4 METRNL TES ALPK2 FERMT3 LYZ CASP5 FPR3 MAFB VAV1 VAMP8 KCNJ15 IL2RA LCP1 THEMIS2 HEXB MDFIC CCL20 CEBPD RAB38 CH25H CD40 KCTD12 POLD4 S100A8 MC1R INHBA ARHGEF5 SRGN ANPEP TOR4A AQP9 IL4I1 MAN2A1 ADAMTS1 ARHGAP29 PTGER2 LRRC25 C3AR1 SERPINE1 SVIL MYOF CTSS SASH3 FES RDH10 CPD CATSPER1 JAML GJB2 COL1A1 NCKAP1L AHNAK2 PRSS23 RAC2 PI3 SH2B3 CD14 CEBPE CFB BCL3 SMPDL3A CLDN23 ITGB1 FYB1 CASP4 OSTF1 CALHM2 C5AR1 CD44 RUNX1 ADAP2 TREM1 RBMS1 GFPT2 MLKL GXYLT2 RNASE2 SQOR SERPINF1 STAT6 SH2D2A AMPD3 BCL2A1 F13A1 NOD2 EVA1A SPOCD1 MFSD1 EHBP1L1 PLBD1 IL4R ZC3H12A IL1R2 P4HA2 FNDC3B ARHGAP30 TMEM37 CAV1 MMP19 THBS1 RCN3 SH3BP5 RELB SERPING1 PLIN2 SLC11A1 IFITM2 DYNLT3 ACP5 CP LAMB1 LUM MXRA8 KYNU SPINK1 CFD EREG SLC16A3 LOXL2 OSM SH3TC1 PLAU SLC2A3 PLB1 PCSK1 HCLS1 ITGB3 FUCA1 STRA6 PCOLCE MS4A4A MAPK13 SLC7A7 DPYD IL18R1 SNAI2 CAST SYTL3 PTGS2 CCL26 SPP1 UPP1 SIGLEC7 ST14 CAVIN1 CD53 IER3 SLC20A1 ST8SIA4 PLS3 SPON2 RBM47 C1S CDCP1 RCAN2 DDR2 OLFML3 CLIC1 RRAS ARPC1B ARHGAP45 MEDAG ITPR3 PLAUR CSF3 TNFSF10 MR1 ICAM1 ITGB2 ARHGAP18 WIPF1 DENND3 BATF IFI16 IKBIP GCNT1 COL8A1 COL5A2 SHC1 S100A4 IL6 LY96 LCP2 CD72 ABCA13 ITPRIPL2 TLR1 PTX3 ARHGAP9 ENTHD1 PTGER4 HPS3 COL6A2 TCIM CD109 STOM TNFAIP8 FAM114A1 MYBPH ITGB5 MYL9 FOSL2 PTPRC CYTIP LTBP2 CLEC7A SERPINB1 SEC24D VDR MCEMP1 C6orf141 FBP1 RHOH TNFAIP2 IL15RA TLR8 GALNT5 ALPK1 DUSP1 KDELR3 CMTM7 SIGLEC9 NAMPT MILR1 GIMAP1 FXYD5 SDC1 DENND2D SOD2 P4HA3 DCBLD2 DAB2 IL15 MME IL1R1 RNF149 HGF GPNMB FCGR2B IL10RA LIF RAB11FIP1 FAS TLR2 C2 PROS1 CXCR4 DPP4 CD33 CLEC2B CLEC4D KCNN4 SPHK1 NRP2 ST3GAL1 NDRG1 TNFRSF14 TNFAIP3 FKBP11 ADGRE1 FBLIM1 TRPV2 MAP3K8 MFAP5 FCGR2A STEAP3 MYH9 TCIRG1 CACNA2D4 NRP1 CXCL14 CST6 NCF2 GPR183 TPM2 DSE EVI2B SLFN5 NPC2 CCN1 SLAMF8 STC1 CCL13 CHST2 RAB27A OSMR COL6A3 OLFML2B LILRB3 PODNL1 BACE2 IL21R COL15A1 CTSC PARVG FHL2 RUNX2 LIMS1 SRPX2 COL6A1 WWTR1 TIMP1 TBC1D10C PLXDC2 APOBEC3F GMFG SLIT3 SNAI1 TYMP FPR2 ABTB3 PLCG2 LGALS1 MSR1 TSLP BIRC3 DENND1C CTSL ADAM8 CRYBG1 EGFL6 SLA PROCR RNF144B SYK EMB GPR171 ACSL1 CD248 COL1A2 CNN2 DKK1 PHLDB2 CTSZ CXCL3 LAPTM5 ACTA2 PLP2 PYGL CYP1B1 CTSB HAVCR2 LAIR1 CCR2 SLC25A24 CYBB MMP14 CCR1 ARHGDIB CD28 CASP7 RUNX3 VEGFC SELE ZNF217 RNASE6 SLCO2B1 BDKRB2 LILRB2 SAT1 LY75 COL10A1 CARD6 CEMIP2 GLT8D2 MCTP2 SUMF1 PMEPA1 TBC1D8B FAM20A CXCL6 IRAK3 CD68 FTL RGS2 S100A9 COL5A1 THBD BNC2 CEACAM4 CFI FBXO32 ITGA5 TGFBI COL12A1 IGFBP6 TFPI2 MGAT4A CYTH4 LOXL1 MXRA5 CCL18 TGFBR2 FAP PPP1R3B RARRES1 TPM4 RNASET2 LOX TNFRSF1B SLC39A8 NABP1 MMP10 ARHGAP4 CCDC71L DOK3 PLK3 MS4A6A TAGLN CCL7 ALOX5 FCER1G CCL2 COL3A1

Column: 41698_2025_890_MOESM6_ESM.xlsx-Supplementary_Data_6-Supplementary_Data_6_Differentially_influenced_regulators_DIRs_analysis_Related_to_Fig_4A
Genes (156): BEX1 AHR CEP290 HOXB8 ZBTB38 AHRR AEBP1 ATF3 ALYREF LIMD1 CASZ1 HOXD9 NFATC4 GLI2 ZNF300 SFR1 CHCHD3 ZNF354A FOXM1 PATZ1 ZFP82 ZFP69 E2F8 CLU HMGA1 ZNF257 HOXA10 TEAD3 SMAD9 ETV4 PPARG ZNF599 PTPN14 RPS6KA5 CHAMP1 MYRF E2F7 ZNF367 ZNF28 ZBTB47 TLE2 ZNF532 ZNF714 HOXA6 ZNF114 NOTCH3 ZNF775 RBPMS NFIB TBX3 ZNF90 CREB5 CREB3L4 NOTCH2 HMGA2 PCBD1 TBX2 HES4 PRMT5 ALX1 SGK1 SREBF1 ARID3A ZNF608 ZNF267 ZNF513 JUP BASP1 SACK1G TCF7L1 SALL1 PITX1 WWC1 CENPU DLX2 FOSL1 FOXP1 ZNF382 E2F1 STK36 BLM NPAS2 CPEB1 IRF5 EZR MYBL2 MNAT1 ZNF536 MEIS1 HOXA9 ZNF682 RNF14 PTEN TIRAP PA2G4 CHD7 ATAD2 HOXB6 THRB HOXB7 BMAL2 EN2 HOXC13 ZNF680 NSD1 ZNF436 ZNF558 HOXA2 MBNL2 JDP2 MAP2K3 SUV39H2 ZNF804A SFRP4 SALL2 NR1H3 TFAP2C ZNF681 PAX9 ZNF606 PSIP1 FEZF1 ETV1 DEPDC1 IRAK2 ZNF695 VAX2 ZNF404 CBX4 CBX2 HOXD13 ZNF704 BRCA2 TCF7L2 ZNF618 ARRB2 TRIM5 HOXD8 DACT1 PINK1 MDM2 ZFHX4 PIR JUN ZNF486 ATF7IP ACTN4 PBX4 CCDC85B ZNF711 ZIC1 CITED2 YBX3 BATF3 ZNF829 CAMK4

Column: 41698_2025_890_MOESM6_ESM.xlsx-Supplementary_Data_6-Unnamed_7
Genes (114): MEIS1 LBX2 SOX4 CAMK4 ZNF415 AHR ZNF853 ALX1 HOXD13 GLI2 ZNF354C SFRP4 HOXD9 HOXA9 ZNF135 PSIP1 JDP2 ZNF606 ZNF704 NFATC4 HEY1 MNAT1 ZFP69 SALL1 AHRR TCF4 CASZ1 MYRF EGR2 RARB SMAD9 CEP290 ZNF267 S100A1 ZKSCAN7 THRB LOXL3 DRAP1 ZNF90 ZNF506 ATXN3 FOXO1 POU3F3 TNIP1 SALL2 PITX1 NPAS2 PRMT5 ZFP30 DLX5 ZNF618 FGFR2 ZNF558 NOTCH3 AUTS2 DPF3 FOXP1 KHDRBS3 ZFP3 SOX7 HIVEP2 ZNF513 ZNF114 TP63 TIRAP ZNF711 ZHX2 PARP10 ZSCAN18 SUV39H2 NFIB ZNF257 GBX2 NACC2 PAX9 PTEN ZIC4 REPIN1 THRA EN2 PITX2 ING4 CPEB1 MAGEA1 HOXD8 CHAMP1 ZNF599 ZNF497 ZFHX4 BHLHE40 SOX2 ZNF793 CREB3L4 NR1H3 ZNF608 ZBTB47 ZMIZ1 HOXB8 PCBD1 RXRA ARID5B CCDC85B TFAP2A MECOM MXI1 MEOX2 GSC TRIM5 SATB1 DACT1 HOXB4 CXXC5 PLCB1 MEIS3

Column: 41698_2025_890_MOESM6_ESM.xlsx-Supplementary_Data_6-Unnamed_12
Genes (181): GLIS2 PAX3 ZNF382 ZNF354C STAT6 ZMIZ1 TP53INP1 HOXA9 PRAME SACK1G ZNF267 ATXN3 NFKB2 NFIA MXI1 PARP10 MDM2 TNIP1 CAVIN1 ALX4 SOX4 NACC2 EGR2 KDM5B BHLHE40 HOXD10 CXXC5 GATA3 NFIB NR2E1 CHAMP1 CASZ1 PLCB1 ZNF391 RARB POU3F3 FOS ZNF880 ARRB1 SFRP4 SOX6 MYRF FOXO1 CEP290 ZNF257 ZNF606 ZNF580 HOXB6 TCF4 SOX10 FHL2 PEG3 FOXO4 ARNT2 ZFP3 DYRK1B KLF4 ZNF135 KCTD1 DMRTA2 STK36 IRX1 TRIM22 ZNF704 HOXA6 MUC1 ZNF415 WWOX ARRB2 PINK1 PPP3CA ZNF436 HOXB7 ZBTB38 HOXA5 MECOM ZNF114 SNCA NLRP3 IRF7 MLXIPL ZIC4 PBX3 RXRA DRAP1 ZNF665 SP100 DLX6 REPIN1 TSHZ3 HOXD13 HIVEP2 CUX1 ZNF790 PRDM16 SMAD1 ZNF513 ZNF568 ZNF429 MAFB SATB1 MEIS3 CRYM CALCOCO1 GSC FGFR2 EN2 ZKSCAN7 ZNF853 AR STAT3 MEOX2 ZNF518B HOXD11 RFX5 FOXP1 MAGEA1 GATA4 S100A1 PRMT5 TRIM25 ZNF385D PLK3 POU3F2 LHX9 SMAD3 PAX6 MKX TFEB EN1 HDAC9 EGR1 NR1H3 FOXL2 HOXB8 TP63 ZFHX4 PKNOX2 PITX1 TBX3 ZNF497 HOXA4 LOXL3 FOSL2 AUTS2 ING4 ALX1 ELF3 TRIB3 SOX2 WT1 ZNF585B HOXB9 ZNF69 SMAD9 POU2F2 JUP MEIS1 PLAG1 ZBTB47 CREB3L4 ZNF506 ZNF711 LHX8 FOXG1 PLAGL1 ZNF425 ZNF91 NOTCH3 FOSB HDAC1 ETS2 MAX SOX5 RORA ZNF829 ZNF480 DLX5 PITX2 FOXC2 NPAS3

Column: 41698_2025_890_MOESM6_ESM.xlsx-Supplementary_Data_6-Unnamed_17
Genes (140): TCF12 ZBTB10 ENG GATA2 ATOH8 TEAD3 BEX1 ZNF181 RPS6KA1 KLF12 CCNE1 SETBP1 TBX2 TP53 HES1 ZNF532 BNC2 CRABP2 ZNF512 ZNF502 ZNF662 ZNF610 CHCHD3 DLX3 PRDM8 ZNF682 ZNF480 DLX1 ZNF429 FGF1 CENPU DAB2 TP73 E2F8 EZR ZNF331 COPRS ZNF675 TLX2 SALL4 INO80C RPS6KA5 GLMP NFATC4 ZSCAN16 NR2F1 NR2F2 PLAG1 PRRX1 EPAS1 EYA1 IRF2BPL HOXA10 SOX11 ZNF418 ZNF300 DEPDC1 KLF7 ACTN4 FOXM1 KCNIP3 E2F1 NSD1 MBNL2 STAT2 TEAD2 THRA WWC1 TLE2 HDAC10 PHIP IFI27 SOX12 TCF7L1 LDB2 ZIK1 ZNF737 TGFB1I1 FOXG1 ZNF529 CBX4 MEF2C CAMK1 ZNF521 FLNA SP6 HIC1 ARID5B AEBP1 GLIS1 ZNF671 LHX2 ZNF90 BCL6 IRX3 ZNF667 ZNF471 ZNF367 PIR ATAD2 PBX1 ZNF22 HOXC11 CITED2 ZNF320 DPF3 ZIC1 ZNF91 FEZF1 KLF5 NKX2-2 TFAP2C LOXL2 ZFP30 RELB ZNF439 HOXA1 ZNF677 MYBL2 LEF1 SAV1 IRAK2 PRKD1 PITX2 RBPMS TWIST1 TRPS1 MNAT1 PTPN14 NFATC2 ZNF93 ETV7 HMGA2 HOXC10 KANK1 IRF9 NKX2-5 ETV1 PLSCR1 HES4

Column: 41698_2025_890_MOESM6_ESM.xlsx-Supplementary_Data_6-Unnamed_24
Genes (92): POU3F3 HOXA11 PPARG TFAP2C LHX9 LEF1 FOXS1 STK36 JUP EGR1 MZF1 YBX3 SP6 BATF2 FGFR2 PRDM16 JUNB ZNF497 GLI2 SALL1 HOXA5 HES4 TSHZ2 CLU WWOX SNAI1 TP73 IRF2BPL SIX1 ZNF775 LBX2 GLMP HDAC5 KDM5B DYRK1B MYRF MKX KLF4 IFI27 MEOX2 SOX12 DLX6 ZNF513 ZNF711 GATA4 PAX3 ZNF239 ZFP90 TBX3 BASP1 JDP2 PITX1 SOX21 TCF7L2 ZIC2 HOXC11 PARP10 ARRB2 IRAK2 KDM4B ZNF257 PA2G4 PRAME MSX1 FOS NR1H3 STAT5A HOXD8 EN2 NR2E1 NPAS3 TP63 SOX10 PYCARD DLX5 ZNF804A PATZ1 STAT6 RGCC CBX2 MAPK12 GSC HDAC10 NFKB2 CHD7 CCDC85B SMAD3 HOXB8 CREB3L4 SIM2 CBX4 THRB

Column: 41698_2025_890_MOESM6_ESM.xlsx-Supplementary_Data_6-Unnamed_31
Genes (132): CRABP2 SFRP4 TRPS1 ZNF439 STAT3 RXRA ARNT2 NFIA TRIM25 TCF12 FOXO4 TP53INP1 RFX8 BATF3 PBX3 CXXC5 ZNF497 MEIS3 SOX21 MLXIPL TP53 ZNF320 WWOX PRRX1 ZNF568 SMAD9 THRA ZNF671 EN1 ZNF599 ZNF528 NPAS3 EBF4 HOXB2 WWTR1 IRF9 SMAD1 PLK3 PLCB1 JUNB MUC1 TIGD7 ZNF680 IRF5 IRF7 NACC2 CCNE1 LHX8 ZNF404 NPAS2 PLSCR1 ETV7 KHDRBS3 MECOM HIVEP2 MKX NPAS1 EGR1 ZNF418 ZNF311 ZMAT1 PARP10 ZNF880 GLIS2 ZNF677 BRCA2 ZNF415 ZNF585B TFEB ZKSCAN7 NFIX SETBP1 FOXO1 ZNF91 ZNF425 DMRTA2 NKX2-2 CBX4 TCF4 HOXB7 ARRB2 ZNF577 NOTCH3 ZNF667 GLIS3 ZNF69 HOXD10 ZNF665 FLNA PAX6 ZNF790 PRDM8 ZSCAN18 PAX3 ZIC4 REPIN1 ZNF354C SOX4 ZSCAN16 JUP LEF1 POU3F2 NKX2-5 PSIP1 ZNF853 SOX2 TRIM22 ZNF471 ZFP3 HDAC1 OSR2 AR HOXA3 ZNF558 MEIS1 KANK1 ZNF512 GSC KCTD1 HDAC5 AJUBA ZNF578 RFX5 ZNF580 HOXB5 IRX1 NFIB DACT1 PBX1 IFI27 RPS6KA1 ZNF429

Column: 41698_2025_890_MOESM6_ESM.xlsx-Supplementary_Data_6-Unnamed_38
Genes (161): HOXC11 HOXD11 SNAI2 MZF1 ZNF93 CAVIN1 POLR3G COPRS EPAS1 ZNF665 GATA4 MBD2 RGCC ZNF518B BHLHE40 GLIS1 TIGD7 SAV1 LDB2 ZIC5 ZNF471 SP6 ELF3 ZNF181 HOXB2 ZNF385D ZNF582 TEAD2 KLF7 EGFR KLF4 INO80C IRX3 CREB3L1 PRRX2 SALL4 SOX4 BMAL2 ZNF662 EBF1 RELB AHDC1 TWIST2 ZNF469 ZNF677 HOXA13 CHCHD3 ARHGEF5 TLX2 ZNF585B RORB RORA NPAS1 ZSCAN31 DLX3 NFE2L3 ZNF331 GLI1 PKNOX2 FOXL1 NFIL3 EGLN3 SOX21 FOS STAT2 DLX1 ZNF580 RARG HDAC1 POU2F2 ZSCAN16 FOXS1 FOXF1 SP140 ZIK1 PBX3 CALCOCO1 CUX1 ATOH8 ZMAT1 SOX9 FOXA2 HOXA11 LOXL2 ZNF418 ZNF439 SNCA RARB KANK1 FOSL2 FOXC2 NKX2-2 BATF2 RUNX3 FHL2 ZNF521 GLIS3 ZNF667 SOX11 MAGEA1 GATA3 NFKB2 HOXA4 ZNF714 ZNF813 NR2F2 SHOX2 WWTR1 ZNF502 ZNF600 ZNF311 TRIB1 PRAME NFATC2 PPP1R12A EYA1 ZNF880 LPXN ZNF528 BNC2 MAPK12 PAX8 TRIM25 ZNF395 MEIS2 FOXO4 MAF TP73 RUNX2 ZNF577 HOXB13 LGALS9 NR2F1 ZFP90 RFX8 PLSCR1 KLF12 HTATIP2 ZNF610 TLE4 CEBPD NLRP3 GATA6 DMRTA1 CEBPB IRF9 PAX6 TRIM22 FGF1 ZNF544 AGO2 SIX1 VDR LOXL3 AHR MSC ZNF334 HOXC10 SQSTM1 MLXIPL FLI1

Column: 41698_2025_890_MOESM8_ESM.xlsx-Supplementary_Data_8-Unnamed_1
Genes (156): FMOD SHLD1 KIAA1614 ANO6 TMEM9 KIAA0232 NRG2 CACFD1 FBLN5 FAM131B FEM1C MAB21L1 PALM2AKAP2 CLSTN3 TNFRSF10B SCUBE2 DECR1 LONRF2 RASA1 PHLDB1 VPS41 IFTAP BAALC GOLM1 PLD6 EPHA3 SHISA3 NXPH3 RNF182 MYOM2 CHGB TTC13 FNDC4 BIVM GNPDA1 RASA4 TATDN1 SEPTIN11 FGF7 NT5C2 CXCL14 SAT1 HSPA13 TAGLN3 RHOJ LRRC8A PGM2L1 ST6GALNAC6 BRSK1 SLC45A1 DKK3 ZDBF2 TNK2 KLRC2 IL17RD EFHC1 MFSD12 ORAI2 GPER1 SERP1 IGFLR1 AGT NHERF1 STAP2 SOAT1 AGTR1 TPD52L1 ADAMTS7 COCH PER1 ID1 CRYL1 GNAQ C6orf52 CYP46A1 SWAP70 PPIB SGCE DRAXIN PLXND1 PXMP4 TECPR1 LRRC37A3 ABTB2 MATCAP2 UQCC1 EVC CASP6 CES1 KCTD5 PDLIM1 LZTS1 CILK1 TENM2 STBD1 SHC2 PCID2 TMEM179 SAP30L EEIG1 PFKP MTARC2 ARHGEF3 LONRF1 SMO ANGPT2 LATS2 GLB1L REEP1 MYO15B RFK GAS6 PCMTD1 CLPTM1L ANKRD30B TGFBR1 TMEM165 TMEM128 DAP SYCE1L TMCC2 ERCC5 MIMS2 DENND11 TBC1D1 MYO5B PCSK1 CKAP4 SKAP2 NSMCE4A POLR3D MSRB2 CRYGS CFD FAM43A VSTM2L CFAP300 B3GALNT1 C1orf54 PTPRR KCNH2 FAM149A DIPK1B RAB4A CROCC TMEM107 SLC37A1 LRP3 MAST4 PCDHGA9 MOXD1 RECK IFT81 TSPAN9 DYNC2I2 SERINC1
